Paper: PMC7474463
Source: Rummagene, which extracts columns of genes from supplementary tables. Genes are given as human symbols even where the study used another organism, and not in the table's order.

Column: v1.xml-Table_2-Gene
Genes (10): TET2, PTEN, TERT, PNP, PDCD1LG2, EGFR, FGFR3, CDKN2A, KDR, IL6
